Source: Rummagene, which extracts columns of genes from supplementary tables. Genes are given as human symbols even where the study used another organism, and not in the table's order.

Genes (9): RPS19, TP53, MSH2, APC, SMAD4, BMPR1A, HRAS, CDKN2A, MLH1
Column: v1.xml-TABLE_2-Gene

Genes (10): PMS2, BRAF, KRAS, MLH1, MAP2K1, PTPN11, MSH6, MAP2K2, HRAS, MSH2
Column: v1.xml-TABLE_3-Gene

Genes (19): CTNNB1, SLC67A1, RB1CC1, PPM1D, PTEN, FGFR2, PRKN, AKT1, TP53, STK11, BRIP1, TWIST1, MSH2, CDKN2A, TIMP2, RAD54L, KRAS, MLH1, PIK3CA
Column: v1.xml-TABLE_4-Gene

Genes (10): FLNA, MED12, KRAS, TWIST1, FBN1, MAP2K2, MAP2K1, FGFR1, BRAF, FGFR2
Column: v1.xml-TABLE_5-Gene

Genes (10): COL5A2, TNXB, VWF, COL3A1, COL1A1, ADAMTS2, FBN1, PLOD1, COL1A2, COL5A1
Column: v1.xml-TABLE_6-Gene

Paper: PMC4047992
